Gene lists read by software from the paper's tables and supplementary files (Rummagene). Names were converted to human gene symbols, whatever the organism studied; row order is not kept.

Genes (5): C2, C3, C4A, C5, RLN2
Column: e-70-00o66.pdf-0-Unnamed_0

Paper: PMC3914097
